Paper: PMC7813623
Gene lists read by software from the paper's tables and supplementary files (Rummagene). Names were converted to human gene symbols, whatever the organism studied; row order is not kept.

Column: ehaa841_supplementary_data.docx-0-HGNC_ID
Caption: all patients received genetic counselling and DNA testing using a 47 DCM-associated gene panel (**Supplementary material online, Table S1**)  Click here for additional data file
Genes (47): ACTC1, ACTN2, ANKRD1, BAG3, CALR3, CAV3, CRYAB, CSRP3, CTNNA3, DES, DSC2, DSG2, DSP, EMD, FHL1, GLA, JPH2, JUP, LAMA4, LAMP2, LDB3, LMNA, MIB1, MYBPC3, MYH6, MYH7, MYL2, MYL3, MYOZ2, MYPN, NEXN, PKP2, PLN, PRDM16, PRKAG2, RBM20, SCN5A, TAFAZZIN, TCAP, TMEM43, TNNC1, TNNI3, TNNT2, TPM1, TTN, TTR, VCL

Column: ehaa841_supplementary_data.docx-0-HGNC_symbol
Caption: all patients received genetic counselling and DNA testing using a 47 DCM-associated gene panel (**Supplementary material online, Table S1**)  Click here for additional data file
Genes (46): ACTC1, ACTN2, ANKRD1, BAG3, CALR3, CAV3, CRYAB, CSRP3, CTNNA3, DES, DSC2, DSG2, DSP, EMD, FHL1, GLA, JPH2, JUP, LAMA4, LAMP2, LDB3, LMNA, MIB1, MYBPC3, MYH6, MYH7, MYL2, MYL3, MYOZ2, MYPN, NEXN, PKP2, PLN, PRDM16, PRKAG2, RBM20, SCN5A, TCAP, TMEM43, TNNC1, TNNI3, TNNT2, TPM1, TTN, TTR, VCL
